Paper: PMC13748127
Gene lists read by software from the paper's tables and supplementary files (Rummagene). Names were converted to human gene symbols, whatever the organism studied; row order is not kept.

Column: v1.xml-Table_1-RBP
Genes (8): GRSF1, FUS, CLUH, SYNJ2BP, FASTKD2, PUM2, TARDBP, LARP1
